Gene lists read by software from the paper's tables and supplementary files (Rummagene). Names were converted to human gene symbols, whatever the organism studied; row order is not kept.

Genes (36): EBF1, CHD2, SIX5, ETS1, WRNIP1, MEF2C, ZBTB33, ZEB1, POU2F2, BRCA1, SMC3, BATF, BCLAF1, EP300, PAX5, RFX5, BCL3, USF2, TBP, KAT2A, IRF3, TCF12, ATF3, STAT3, ELF1, TAF1, REST, IRF4, NR2C2, YY1, MEF2A, BCL11A, CTCF, SP1, SRF, RXRA
Column: 41467_2022_31626_MOESM4_ESM.xlsx-Supplementary_Data_4-Feature; 41467_2022_31626_MOESM6_ESM.xlsx-FigureS3D-name; 41467_2022_31626_MOESM6_ESM.xlsx-FigureS3D-label
Caption: as covariates in the model, finding 32 PCs maximised cis eQTL discovery (Supplementary Fig. **1)**  Supplementary Data

Genes (1347): MYO1G, TENT5A, ASCL2, COA1, CCDC142, PIP4K2A, PCSK7, EIF4E3, C17orf75, LYRM2, CATSPERB, EXOC2, ST8SIA4, COMTD1, TMCO4, SLC4A7, ZMIZ1, VAMP8, H2BC5, CENPU, BICD1, TBXAS1, NCR3, POLR1H, FXR1, VIL1, PIK3C2B, TCF25, PCID2, TAF4, MGME1, ZNF140, RTN4, RRP7A, ITGAD, EP300, VAMP3, SPECC1, SLC22A5, COLQ, DNAAF3, SPNS1, TIPIN, TRMT112, AMDHD1, THBS3, BICDL2, BOK, XKR6, LAT, IFNAR2-IL10RB, SRSF3, VAMP1, MRPL2, SUOX, CENPM, P2RX4, ITGAM, LUZP1, GSTP1, CFDP1, RPL28, RTP5, PRMT6, ISCA2, RHD, DGKQ, RSPRY1, ZNF800, STARD10, CYBRD1, TOX2, DGCR8, RARS2, GID8, CHAT, KCNJ4, ZBTB48, IGFLR1, CHRNB1, ARHGAP27, HOXB2, PRSS53, MPI, NDUFS1, KLRC1, PMF1, COQ8A, ZNF689, CEBPB, AMT, LGALS2, ATP23, PLXND1, PLCL1, FCHO2, GCAT, KANK1, CUL4A, MBTPS1, SUN1, NPHP3, NELFCD, ATG7, SURF6, ZC3H4, ETV7, MAP3K12, ICAM4, NEMP2, CASP3, CCS, LYSMD4, ST3GAL5, SOCS5, LDHA, IREB2, EIF4G3, TYMP, PELO, FEZ2, CREB3L4, ZNF410, PPP4C, CDC42, PTPN4, SCGB1C2, WDR6, PER3, RPL17, MCEE, H2BC3, MAP1LC3A, DR1, ITIH4, TMEM97, RPAP1, PUS3, WDR25, MGST3, SEC31B, FSAF1, EDEM2, ALDH8A1, GPR65, LYZ, CSDE1, STAG3, C22orf31, TTC39B, MEX3C, SLC61A1, LRRC43, KDM2B, ABCC5, ACADM, C18orf21, ICA1L, TNFAIP8, APBB1IP, ASAH1, USP30, MPPED2, RNF213, ASCC1, ADRM1, SMIM19, ZNF211, C1orf50, CNIH4, GSDMB, LRRN4, LTBP2, ZNF34, ISG15, CCDC12, TXNRD2, PACC1, TH, F2R, TPM1, LARS1, BYSL, ZFP90, NELFE, CD47, OCIAD2, MAD2L2, PRKCB, CENPP, KHK, MYO19, EXT1, CENPN, TSPAN32, CBLN3, INVS, TRAF3IP3, USF2, OAS1, GLS, HELLS, KCNN4, ZDHHC4, TICAM1, HEATR3, STK25, RAD9A, DNTTIP1, CADM1, BORCS7, NUMB, PKNOX1, DHX58, PRORP, PRDX2, MARCHF7, ZNF362, YEATS4, CYP27A1, RASSF7, USP48, ZC3H7A, SCAMP2, SPPL2A, ZNF875, RRP12, FAM76B, IMPA2, MED8, C19orf33, SNX16, PVALB, BICD2, GDPD3, QSOX2, BLVRA, SNU13, ACTA2, TMEM71, PPP6C, IRF5, ITGAV, SLC49A4, CADM2, MDM4, CEP250, RBL2, POFUT3, VAV3, SLC20A2, SARM1, USP4, ITGAL, DIP2A, SPRYD4, DHRS12, HACL1, RBM38, SLC2A9, CDIN1, GALT, CRAT, FHOD1, RMDN3, ASCC2, GTF3A, MAPKBP1, RBCK1, VEZT, DDX31, NSMF, FAM53B, SLC25A1, BAG5, ITPR3, ARRDC5, GAK, SCD5, B3GLCT, HYAL3, SSU72, TNFRSF25, ZNF641, FES, IER5L, MARCHF2, TMC6, CXCR4, UQCC1, UNCX, PADI6, CD300C, TGFA, MRNIP, MCM7, B9D2, HYDIN, PRR5L, VPS9D1, CLN3, MDGA1, FKRP, CARD9, TNFRSF14, SKAP2, CCAR2, AHNAK, DOCK10, NCKIPSD, C3AR1, CPT1A, BARD1, PAX8, IMP3, HAGH, MPZL2, CXCL5, NEMP1, DGKD, MAP3K5, CNOT6L, PPP2R2D, CDC42SE1, NUFIP2, L3MBTL2, FSIP1, ZNF529, CRTC2, FAM216A, MICAL1, CLIC3, ARHGAP15, TEPSIN, ARNT, CERS5, ZCCHC24, GAA, PEX6, PBX4, FCER1G, CEP192, NCAPD2, MCM8, CPEB4, NAA25, MEI1, PTTG1IP, COQ2, VSTM1, COQ5, ARLN, MADD, CCM2L, GMIP, PF4V1, SWAP70, TRIM47, MCCC1, HAGHL, EIF2B2, RDH5, RAB8A, VCP, MBLAC1, LCOR, ZNF626, YBEY, LGR6, GYPE, GPN1, ARMH3, LKAAEAR1, SENP7, LRRC14, BLTP3A, OXSM, NSUN4, RMI1, NFKBIE, CAMKK2, WHAMM, SEC23B, CRIPT, NCOA7, ZNFX1, COQ9, SLC25A12, DVL2, CRELD1, DENND2C, FADD, TMEM106B, LPAR2, ENDOG, CLSTN3, MECR, NFIB, PILRA, HABP4, FSTL3, SETDB2, TOR1B, CCM2, PDS5B, KLHL7, MTHFR, CD8A, STK11, RGS12, PSMG2, RIC8A, MKNK2, TRIOBP, VKORC1L1, LITAF, SLC25A11, SNAP29, ETFA, G6PC3, MRPS18C, LRRC25, GTF2A2, IRAK1BP1, UBALD2, CASP9, NUCKS1, POMC, AP3D1, SRP14, PHOSPHO2, MAPK1, SLC7A5, SCP2, SNAPC4, BCKDHA, SPI1, CDC42EP3, CAT, TIMD4, DIPK2A, PRMT5, POLL, U2AF1L4, CREBRF, SLC35E3, CNPY4, CSK, ERMAP, POC1B, CTSZ, GOLIM4, TTC27, MAX, SPATA2L, NMRAL1, SIRPG, PSTPIP1, GGNBP2, SYMPK, TEF, SDCCAG8, ZDHHC5, SYNE3, ABHD17C, HOXB3, BID, STX19, TOM1L2, GBA1, PRMT2, PRDX5, ACVR1B, TSLIG3B, SELENOM, TNN, CDK10, IL11RA, TMEM171, PPTC7, GPR19, FBXL5, PPP1R14A, ILRUN, MAP2K5, SPPL3, MBP, CALHM6, NAGA, ZFP57, HIVEP3, C8orf58, FUT8, NCAPG2, SLC68A1, MAP3K8, RBM23, IMMP2L, NDUFA6, MRS2, CYB5A, ITPA, MBD2, CEP95, CCDC24, PDXDC1, LIN52, NFKB1, HP1BP3, ECHDC3, ARRDC2, NCOA1, MAST3, RBM6, WDR73, SPON2, CERS2, FAM120A, MAP3K11, DRAM2, SDHAF4, UQCR10, KIAA1328, PILRB, IL15RA, RRBP1, CEP85L, CDC16, ADORA2B, CDK5RAP2, CRLF3, ARSA, DRAXIN, PROCR, CRYZ, SUMF1, ANTXR2, HPS5, DNM2, ALG3, UPF3A, IGF1R, LCMT2, TMEM116, PYGB, PLCB2, RGS17, CETP, VPS16, PPP1R16A, ABHD15, DDT, PECAM1, SIGLEC14, ENO3, APEH, SPATA7, UTP25, AGPAT1, WWP2, ALDH5A1, MAFF, NEK2, TMEM60, SMARCAD1, GEMIN4, SLAMF8, LURAP1, CHD7, COX14, JMJD8, KIZ, FAM89B, NDUFAF1, KLF12, NUDT22, LRRC75B, FXYD5, INAFM1, GTPBP4, MAP3K9, PARK7, MTIF3, KCNK17, CCL28, CENPV, ATP13A1, MAIP1, FLOT2, TIA1, MAZ, SPECC1L, PIGC, GNMT, CD226, THEM4, PTPRA, SPMIP8, IRF6, ACTR5, EIF6, TP53I3, CARM1, P4HTM, CAND2, COX6B1, GBP3, CACNA1A, DCBLD1, NMT1, BCL2L12, INO80E, KIF1B, GRINA, CSNK2B, TIMM29, CBL, CTNNAL1, WDCP, ZNF345, PLCG1, RPN1, CSGALNACT1, PRIM1, DHRS11, PSMB9, CD151, XAB2, FBXO2, CENPX, PHF2, RBPMS2, SETD6, DEF8, CCDC32, POGLUT1, TMEM33, CTSH, APTX, DXO, INTS4, MAST2, BECN1, ZNF384, WFS1, EYA2, TSC22D2, PROK2, ZNF23, SERPINB9, RREB1, PTCH1, ZNF668, STX7, COPZ2, GBA2, MCTP1, AP4M1, RAB15, TEFM, CTSK, MSL2, GLYCTK, INSIG2, DNAJA4, BTN2A2, PIGL, THEMIS2, NLRC5, FZD2, APOM, SUPV3L1, PHF10, PFKM, STIMATE, LSM14A, MIB1, SRR, ZNF683, TOMM40L, DOP1A, HSF2, DCAF7, LST1, ZGRF1, TRAF3IP2, SAE1, HLA-E, MOB2, BABAM1, PHLDB3, G6PC1, CORO1B, TC2N, GMCL1, TMED6, GPX7, ABCA2, INO80C, PCYOX1L, BCKDHB, LACTB, CACFD1, CNOT4, TMEM120A, MTMR9, EMG1, MERTK, FBXO34, ARL3, ADARB1, ERI1, CYLD, GLT8D1, EZR, ATP5MC1, ZFP1, C11orf21, TMEM245, BMPR2, SAR1B, RFXANK, SULT2B1, BRWD1, ZMIZ2, KLF6, CCNJL, LY9, CEP128, M6PR, SLC25A24, EHMT2, MALT1, FERMT3, CCT6A, SPOCK2, PPP3R1, SURF1, SHTN1, RILPL2, METTL13, SNAP47, BEST1, SENP2, CLHC1, IL16, GNGT2, ZNF586, FAM117B, ZNF420, GRPEL2, MRPL51, RPS6KA1, SUPT3H, CGGBP1, NUDT2, SEPTIN2, KLC1, SGSM2, RDH10, EXOSC1, IFITM2, CARS1, BMAL1, NRF1, TTC12, MIX23, TEN1, ITGB3BP, ZNF319, ACP6, STMN3, ADO, MYLIP, MRPS21, NSUN2, OASL, RAB3GAP1, CCDC88B, C11orf58, MAPK14, PMM1, C1RL, TPGS2, IRF3, PIK3CG, SCAMP3, SNX8, SNIP1, NFIL3, MED22, IKZF3, NUP54, PPIL3, TOR1A, SMCO4, GMPPB, RPS13, SRD5A3, FDFT1, MSH6, POFUT4, CLEC2D, PPOX, KCNMA1, CNOT9, ATP6V1D, CSE1L, CCDC66, HMGN1, SLC71A2, TRAPPC6B, SGF29, LETMD1, AGFG1, UBA7, CPNE1, CENPK, CSTB, CWF19L1, AAMDC, TSEN2, CTSL, NUP43, NNT, DOCK8, ANKRD28, EFTUD2, CD37, MTMR2, SLC41A1, SPOP, DUSP18, ABCC4, UFSP1, SLC9D1, POLR1D, RPS7, TRIM38, AOPEP, LRRC45, MFN2, PSMD13, CIAO3, PCM1, ICE2, HVCN1, PHF19, PIEZO1, NME1, PRMT7, LSS, ARID4A, TCAIM, CD93, CRTAP, STXBP5, ENTR1, GPR18, KIF16B, FOSL2, COG1, DOCK7, DUS4L, SYNGR1, PTBP2, LACTB2, OLFM1, NME3, TCF12, FHL3, CSNK1G1, OLIG1, CTSF, NT5DC2, GCSAML, NINJ1, REEP5, DNAJC17, DENND1B, ADK, SCAND1, CDKN2D, ZSCAN9, RALGPS1, MANEA, PLXDC2, NUCB2, FURIN, AKT2, RERE, MAST4, ORMDL3, BCL2L13, TGOLN2, PRKCA, ATP6V0D1, LIME1, EEF1AKMT3, TP53I13, KLRC3, TSTD1, H1-0, ACYP1, RAB24, FAIM, TANC2, OPTN, ZNF664, WDSUB1, AMDHD2, RABAC1, IL12RB2, TMTC4, MTNAP1, NAGLU, ADAM15, RAPGEF3, DIPK1A, KYNU, TIGD5, DTD1, COPS6, DHX32, UBE2E2, IMMT, PYHIN1, GFM1, MSRA, FIBP, MINK1, TIE1, ULK3, CPLANE2, TNFRSF18, KDELR2, CNN2, SMC4, PGBD1, OSBPL2, N4BP2L2, TPD52, EPS15, CCDC134, UVSSA, ZNF324, PGAP6, HSD17B12, VARS2, DPH2, SRP54, TBX1, ALAD, PPP2R3C, TNFSF8, USP14, CEPT1, ADORA2A, MAPK3, DNAAF19, SSNA1, CAMKMT, PPP6R3, USP38, CENPW, DUSP16, IRF2BPL, NDN, TRPT1, COMMD7, LRATD2, BCL2L1, SEC14L5, PNPO, PPIE, DSTN, PADI4, KCTD10, PHF11, TRAP1, BCCIP, CASP7, HAPSTR1, NEK6, CENPQ, RBMS2, LPAR1, CHPT1, KCTD13, EML3, PTGER1, FAABTP, ST3GAL4, IRF2BP2, TMEM156, ADAP1, BBS1, TBL2, LTBR, ATP1B1, KLHDC4, CLEC12A, DARS1, PIF1, TLCD4, CEP57, RAF1, FCRL3, DNAJB5, NIPSNAP3A, LHFPL2, TMED9, ZSCAN21, AGAP3, SOAT1, EVI2B, WWP1, ZNF263, WDR5B, OGFOD3, SMU1, FIG4, KAT8, KIAA0040, GPR180, SEC16A, PALS2, APOBEC3H, TXNDC11, BEND5, CEP68, ZNF605, OSCAR, SPART, GALC, ADH6, RIOX1, SAT2, MAN2A1, STK32C, ULK4, IFT52, SPOUT1, PLD1, MTFR1L, APOLD1, NMB, MARCHF10, TTC13, RMC1, IVD, TSEN15, CAPS, IMPDH1, TSC2, PCNT, PLA2G15, TRMO, SLC25A37, CALHM2, AZI2, OR4D1, VAMP5, PLEC, MAU2, ARL14EP, SLC25A19, CMTR2, LONP2, WDR97, NIN, PLEKHA5, LCLAT1, GSDME, EIF2S2, LLGL1, AFG2B, PCIF1, TTC32, ZBTB25, PKN3, TNFRSF4, DAG1, STX6, AGA, MKRN2, CCDC167, SPATA20, CTSB, TMED4, PRUNE2, ME3, KYAT1, SYK, GPBAR1, MUC20, ARB2A, PAM, TARDBP, CHAMP1, NUDT1, ARID5B, TPM2, GSTO1, HNF1A, CNPY2, ATP5MK, TMEM176B, RMND5A, GATAD2B, AGO2, ZNF132, ZNF33A, ANAPC7, GOPC, NIP7, RNF167, FAM219B, SERPINE2, EPG5, SLC2A4RG, OXR1, KLHDC10, HDAC10, ZNF320, NAAA, GFOD2, FAM120AOS, GGACT, TRA2A, NUDT14, CASP8, ITGA4, ZNF12, PCCB, ATP10A, IFT38, CHCT1, AHI1, CABLES2, WNT3, HHEX, MZF1, CD79B, CD276, DYM, SPIRE2, POLR3H, PPP1R21, CDH23, SNUPN, CWF19L2, SPHK2, ZC2HC1A, PCP2, LYG1, ERAP2, TP53INP2, YWHAB, MYRF, RPA2, ACSS2, DAP, MCM4, CTSW, DCP2, IVNS1ABP, ARHGAP33, FADS1, RASA3, IQCN, FGFR1, GRK5, ZNF831, SPATS2, MRPS7, HSPA4, CREG1, DUSP6, HSD17B11, WDR41, MANBA, ITGA1, ARFIP1, PRKD2, INPP5E, CAPZA2, DCAKD, DLL1, LIPC, SCFD1, RWDD3, LIG3, COG5, TMEM50A, CYP4V2, PLTP, DDX5, MAD2L1BP, COL18A1, TBC1D13, KRT1, GCHFR, CARMIL2, FRY, SLC17A3, RHNO1, NEO1, A4GALT, ZNF585A, LONP1, SP4, MVB12B, UQCRH, DNAAF11, SVBP, CDC14A, EBLN2, B4GAT1, MAP2K2, SNRNP35, COG2, ZHX2, MAD1L1, PGAP3, TSEN34, NLRC3, MAPK9, LRPPRC, RPTOR, NCR3LG1, BTN3A3, SPAG7, LEPROT, PHETA2, TTC16, ATM, ABITRAM, DOK2, RAB4B, PCED1A, ZNF3, SLC35D4, ODF2L, MAN2C1, AZIN1, GCC2, PPM1M, SNRNP27, C2orf42, LTBP3, MAK16, ITCH, FAS, ENOSF1, MED19, BRF1, RSU1, CHI3L2, ACCS, TM7SF3, RPL8, PM20D1, SIGLEC7, ADCY9, C17orf107, LRIG1, GPR146, ANXA2, TMEM127, RAB11B, OSM, PARP14, MRPL1, MORC2, MIA2, IQGAP1, TSPAN31, PIK3C2A, ENDOD1, ANXA6, CDC42SE2, RAB2A, LCK, MAP3K20, ST7L, ELL, ATXN3, LGALS3BP, WIPF1, RCCD1, PLAGL1, LSP1, SEH1L, HOXA5, PEPD, ADAT2, GABPB2, ADAM10, GCC1, MGMT, CRAMP1, TSPAN14, TNFSF12, YWHAZ, ZNF337, PIGO, IFNAR1, UBE2Z, PLAAT2, PRDX1, ABHD6, DECR1, ANXA4, TSPAN3, SPTBN1, UBE2L3, PRCD, STAT6, TBC1D14, SMPD2, UBE3B, ATP8B4, SPSB1, DNAAF10, HRAS, MC1R, SLC44A2, AS3MT, EVI2A, NBEAL2, FAM234A, PCBP2, TRIM37, RCHY1, NR2F6, BCAP29, MECOM, SLC14A1, SPTLC3, CD9, AKIP1, TMBIM1, CNKSR1, TAGLN2, MFHAS1, PLEK
Column: 41467_2022_31626_MOESM4_ESM.xlsx-Supplementary_Data_6-Ensembl_ID
Caption: as covariates in the model, finding 32 PCs maximised cis eQTL discovery (Supplementary Fig. **1)**  Supplementary Data

Genes (1361): CRTAP, ARL14EP, MAST2, DRAXIN, TMEM33, FAABTP, THEM4, CCDC167, INSIG2, AZIN1, COL18A1, CNOT4, CD93, CALHM6, GBA1, SNX8, EIF4E3, RALGPS1, MAP2K5, BTN2A2, LRIG1, ICAM4, SPTLC3, CEPT1, CCDC66, EML3, ACP6, OSM, ZNFX1, GRPEL2, COQ8A, MYRF, AP4M1, ELL, CABLES2, KDELR2, PPP3R1, ACCS, DNAJC17, TMEM171, KCNK17, TP53INP2, PCM1, PSMB9, RAB4B, DNAAF19, ABCC4, POFUT3, DRAM2, IQGAP1, NLRC5, PIGO, SETD6, ZSCAN9, SCD5, COQ5, ZNF664, CDC14A, RAB24, SNAP29, LARS1, THEMIS2, SPATA7, DOCK10, HEATR3, OASL, UBE2Z, GAA, FDFT1, HAPSTR1, CENPW, TMEM50A, TMEM245, RPA2, RPL8, SLAMF8, CDK10, SNAP47, CENPM, MTMR2, ZHX2, SWAP70, CSNK2B, RILPL2, NME1, RGS12, AKT2, BBS1, TC2N, ENOSF1, GBP3, SUOX, GGACT, DNAAF3, DENND1B, PLA2G15, ITGA4, EYA2, CYP27A1, SDHAF4, ATP13A1, NR2F6, NINJ1, M6PR, ZCCHC24, CENPK, TMEM60, RAB15, CCDC32, RMDN3, ZNF12, CADM1, ECHDC3, FCER1G, NUP43, PCIF1, PRMT5, PF4V1, CAND2, SYNGR1, COX14, TNFSF8, TNFSF12, TMTC4, NIP7, GAK, MAST3, KCNN4, EVI2A, SUMF1, ZNF320, FAM117B, ACVR1B, ABITRAM, FSIP1, LIG3, NELFE, DYM, LRPPRC, C3AR1, PSG1, CLN3, INVS, PEPD, CASP3, MPPED2, TMC6, ASCC1, SRSF3, PRCD, MBLAC1, TP53I13, FLOT2, TEF, MDGA1, ULK3, TMBIM1, CHRNB1, NT5DC2, BLTP3A, ADK, ARRDC5, MAN2A1, NCR3, TNFAIP8, C18orf21, MRNIP, BTN3A3, LYZ, LTBP3, PTBP2, PPP4C, PPP1R21, SENP7, FAM216A, NMT1, MC1R, PPIL3, ZNF132, NIPSNAP3A, ZFP57, ADO, ADAT2, COPS6, FXR1, ZNF831, XAB2, CCAR2, UNCX, ASCC2, TXNDC11, CD37, TAF4, TEPSIN, SNU13, B3GALT4, CERS2, TSLIG3B, LONP2, L3MBTL2, STAT6, NUDT1, HRAS, SENP2, KAT8, ANKRD28, MTMR9, SSNA1, SGSM2, MAIP1, TIGD5, ANTXR2, ANXA4, LCOR, STAG3, PADI6, TSEN15, LURAP1, HP1BP3, BMPR2, RRP12, HVCN1, TTC12, PEX6, DNTTIP1, SEC16A, DGKQ, MAP3K9, SNX16, TP53I3, SERPINB9, MAP3K8, CNOT9, GPN1, WDR6, SNAPC4, ALAD, TIPIN, BORCS7, FADS1, POGLUT1, ZNF362, LHFPL2, PCED1A, ZNF345, IMPDH1, PCSK7, IRF2BPL, TIE1, ATM, PLXDC2, EPS15, NEMP1, FEZ2, BRF1, CIAO3, ITGA1, ZNF875, SPSB1, EDEM2, PTPN4, ARFIP1, AZI2, RPL28, TRIM37, HELLS, RPL17, SLC25A1, COLQ, ZNF683, CCM2, USP38, PLCL1, NSMF, RPS13, ST3GAL4, OLIG1, SIGLEC14, SLC44A2, ZNF34, RAPGEF3, HLA-E, DCAF7, TGOLN2, ITGAV, G6PC3, SAT2, FAM53B, UFSP1, TNN, CASP9, C22orf31, PRKCB, SLC2A9, C1RL, SEC23B, KLF12, QSOX2, LTA, HIVEP3, DDX5, MBD2, CLEC12A, COPZ2, MAD2L1BP, POC1B, EIF2B2, DCP2, MAPK9, HSD17B8, CLSTN3, MDM4, NUDT2, SAR1B, MFHAS1, RWDD3, PHOSPHO2, CLEC2D, PVALB, ARHGAP15, TRAP1, MAPK1, NBEAL2, TNFRSF4, MAU2, NME3, SLC20A2, PCID2, C17orf107, H1-0, SNUPN, LEPROT, CTSB, PFKM, PRMT2, ARMH3, UPF3A, CFDP1, CRLF3, GSDME, NAAA, MGME1, RIC8A, DIPK2A, ASCL2, PRDX1, MRPL51, MAP3K11, FHL3, ARHGAP27, TTC32, ZNF324, REEP5, RAB11B, MANBA, PPTC7, RCCD1, POLR1D, SLC14A1, ITPR3, NNT, RBM38, ST7L, MAPKBP1, MSH6, LCMT2, PPIE, CETP, COG1, ZBTB25, PRKCA, CNKSR1, STMN3, U2AF1L4, HSD17B12, USP30, KLRC1, BCAP29, GCSAML, NPHP3, KANK1, OPTN, TBCE, WNT3, SPOCK2, PBX4, CWF19L1, MCM8, MIB1, PCCB, ARID5B, ACADM, MBP, ANXA2, MAZ, SNIP1, GNGT2, PER3, NEO1, USP14, ZNF585A, TPD52, CSGALNACT1, OSCAR, PIP4K2A, CHAT, WDR73, UBE2L3, MRS2, FUT8, POLR3H, FAM219B, COQ9, IGFLR1, GSDMB, KCTD10, TBX1, KCNJ4, UBE2E2, INTS4, F2R, LSP1, IMMP2L, CMTR2, CBL, LTBP2, NUCB2, CCDC24, EP300, CAMKK2, IVD, BCL2L1, EIF2S2, DGCR8, TARDBP, UQCRH, ZNF689, GGNBP2, RDH10, BCL2L12, CD8A, ETV7, ISCA2, MCTP1, VAMP3, POLL, CASP7, ALDH5A1, IREB2, OGFOD3, ITIH4, LRRC25, ZNF529, STK11, SPRYD4, FCRL3, STK25, FAM120A, ADAP1, EZR, MZF1, NSUN2, WIPF1, IGF1R, CHD7, UQCR10, CARMIL2, NUDT22, HHEX, CACFD1, TRA2A, FCHO2, DXO, ODF2L, TMEM176B, MAX, THBS3, PPP2R2D, PTCH1, LGALS2, ZNF420, IRAK1BP1, DHRS11, BCL2L13, CBLN3, RTN4, CREG1, LRATD2, NDUFA6, ZNF641, CDC42EP3, CNN2, STXBP5, DIPK1A, MYO1G, ABHD15, NEK2, TPM2, TM7SF3, MEI1, CTNNAL1, POMC, PILRB, SLC9D1, TTC27, PIEZO1, PKNOX1, MSL2, MAPK3, PAX8, SUPV3L1, HMGN1, APBB1IP, DTD1, RASSF7, MCCC1, RFXANK, CSTB, AKIP1, RBL2, HOXB2, EXT1, CXCR4, ZNF605, TMEM116, LGALS3BP, PTTG1IP, TMEM156, WDR41, SPPL2A, GRK5, BID, TRIOBP, ST3GAL5, TMEM106B, CNIH4, SLC25A37, CEP68, FBXL5, ITGAM, ABHD17C, RTP5, ZNF586, NAGA, CAT, ITPA, CREB3L4, ZNF263, DNAAF11, HSPA4, SEH1L, ATP5MC1, CEP250, KLHDC10, FURIN, ATP6V1D, LY9, WDR97, ZNF211, IFNAR1, TOX2, GNMT, CHCT1, PHF10, TPGS2, DOK2, CLIC3, C11orf58, VSTM1, HSF2, IMP3, CADM2, P4HTM, CPNE1, RMI1, LACTB, MAP2K2, ATP10A, ATP5MK, NFKB1, ZGRF1, MYLIP, LETMD1, RHD, NMB, C17orf75, DDAH2, LPAR2, SHTN1, TOMM40L, KLHL7, MECOM, SLC35D4, PIF1, MAFF, PRDX2, PSMG2, MTIF3, EFTUD2, ISG15, TMED9, PIK3CG, VCP, ACTR5, TBL2, CAPS, TADA2A, NCOA1, ORMDL3, DEF8, C8orf58, HLA-F, AHNAK, TXNRD2, CENPX, GSTT1, SPATA20, SLC71A2, NUFIP2, SARM1, KIAA0040, TRMT112, SLC25A12, AFG2B, CYP4V2, AOPEP, STX6, CTSK, CD9, CPEB4, EBLN2, RIOX1, APEH, ILRUN, BCCIP, AMT, NEK6, EIF4G3, CENPQ, TCF25, CDKN2D, ASAH1, TTC16, RBCK1, MGMT, RAD9A, MADD, B9D2, AGPAT1, PCYOX1L, ERMAP, RAF1, BARD1, GCC1, FXYD5, NLRC3, SYMPK, SLC25A24, ABHD6, ANXA6, CCNJL, CSDE1, NUMB, TIMD4, SYNE3, PNPO, ARRDC2, STIMATE, ANAPC7, YBEY, CD79B, CENPU, PM20D1, AGAP3, SVBP, SPNS1, IL11RA, CEP95, PHF19, HSPA1B, LRRC43, MTHFR, SEC14L5, PCP2, CEP128, PRDX5, EVI2B, WFS1, BICD2, KCTD13, SCAMP3, TSTD1, WDCP, ERAP2, IRF3, ADAM15, GMCL1, INO80E, ATP8B4, MARCHF2, CDK5RAP2, SERPINE2, DECR1, SP4, ITGAL, LKAAEAR1, DCBLD1, RNF167, TH, LIPC, TMEM120A, KIZ, DOCK7, POLR1H, RRP7A, DAP, RASA3, UVSSA, TANC2, TLCD4, PADI4, MED8, B3GLCT, ALDH8A1, MINK1, CYB5A, PPOX, DOCK8, GPBAR1, CCDC134, KCNMA1, CD276, COG5, LRRC75B, RPS7, SPTBN1, FSAF1, GEMIN4, SMCO4, PUS3, TRPT1, GMPPB, CCL28, MICA, GCAT, OLFM1, SPECC1, FADD, GFM1, BMAL1, ENDOD1, CSNK1G1, PLXND1, DHX58, PLEC, TRAF3IP3, NEMP2, RBM23, KIF16B, PTGER1, TIA1, EIF6, ADORA2B, SCAMP2, SEC31B, RMND5A, USP48, PSTPIP1, WWP1, NCAPG2, ULK4, ZNF410, TRIM38, TRMO, DDT, PARK7, TSC22D2, GPR146, ZNF140, GSTO1, IFITM2, PKN3, GABPB2, CCM2L, TPM1, CATSPERB, ZDHHC5, RAB2A, KYNU, NAA25, VAMP5, TSC2, MIA2, CHI3L2, LCLAT1, MAST4, PECAM1, SLC7A5, CRYZ, MED22, SMC4, GALC, ZNF319, CCDC88B, LTBR, VEZT, MVB12B, KIF1B, ARNT, SPAG7, SMPD2, LYG1, FAM89B, PGAP3, MAD2L2, MFN2, ARLN, ZC3H7A, PPP6C, CEP85L, PLCB2, PDXDC1, TRAF3IP2, CEP192, GATAD2B, FBXO34, FKRP, KLHDC4, VIL1, MCM4, LDHA, ZFP1, MPZL2, TNFRSF25, NUDT14, MCEE, LGR6, LRRC14, SLC22A5, SURF1, SPI1, CARM1, EXOC2, H2BC5, BCKDHA, UQCC1, CAMKMT, ADH6, TSPAN31, AMDHD2, MAP3K12, MUC20, STX7, DOP1A, NMRAL1, MRPS21, LIN52, SCGB1C2, ENO3, TICAM1, GOLIM4, IVNS1ABP, NIN, ADCY9, DNM2, RREB1, CHAMP1, SPECC1L, PGAP6, AHI1, RAB8A, CORO1B, DPH2, CACNA1A, HPS5, USP4, NAGLU, KHK, SCAND1, SNRNP35, SLC68A1, GPR180, STK32C, TOR1A, RGS17, SIGLEC7, PIK3C2B, TCAIM, FBXO2, CTSW, LITAF, ZMIZ1, SLC61A1, TSPAN14, LAT, DCAKD, C1orf50, ICE2, YEATS4, MAN2C1, CD151, RSPRY1, TTC39B, BOK, SIRPG, HDAC10, PYHIN1, PRR5L, PRMT7, GPX7, ADARB1, CREBRF, ATP23, MARCHF10, IFT52, UTP25, BCKDHB, RPAP1, VAV3, TBXAS1, SKIC2, TTC13, SPATA2L, MCM7, HOXA5, SGF29, JMJD8, FHOD1, FERMT3, IL16, SLC25A19, PLEK, SPMIP8, PPP1R16A, MAD1L1, CENPV, GTF3A, PHETA2, PYGB, HABP4, WDSUB1, NCKIPSD, PACC1, ATXN3, GOPC, C19orf33, CDIN1, XKR6, POFUT4, TMEM97, DAG1, NUCKS1, PLTP, VARS2, MECR, FAM234A, ZDHHC4, SRD5A3, CGGBP1, DNAAF10, CPLANE2, VAMP1, NUP54, LSS, APOLD1, OCIAD2, ACSS2, TMED6, CYLD, CNOT6L, PHF2, GYPE, NRF1, HYDIN, STARD10, TAGLN2, DUSP18, CCDC12, ITGAD, IRF2BP2, CYBRD1, USF2, N4BP2L2, MAP1LC3A, MALT1, DUS4L, BICD1, CWF19L2, VKORC1L1, PPM1M, IMMT, TRAPPC6B, ABCC5, CHPT1, MED19, VPS9D1, GCHFR, TOM1L2, SPOUT1, HOXB3, TRIM10, EEF1AKMT3, PHLDB3, RMC1, DHRS12, PELO, SMIM19, CTSL, CTSF, EMG1, PCNT, CXCL5, CALHM2, CLHC1, CD47, ADORA2A, SETDB2, MBTPS1, CDC16, ZBTB48, SPIRE2, AP3D1, ALG3, DIP2A, DARS1, DVL2, TOR1B, IRF6, KYAT1, MORC2, IRF5, RRBP1, PLAGL1, NCR3LG1, COMTD1, COG2, ADAM10, BYSL, SOCS5, CD300C, MRPL2, COX6B1, FAS, GALT, CTSH, ICA1L, LRRN4, FSTL3, DENND2C, CPT1A, TMED4, SPATS2, CDC42SE2, SUPT3H, AGFG1, KLRC3, GTF2A2, WDR5B, PLEKHA5, WDR25, CDC42, TCF12, HAGH, HYAL3, HNF1A, PIGC, INO80C, SSU72, CERS5, DR1, ERI1, SCP2, G6PC1, CRAT, CDC42SE1, NELFCD, SURF6, LST1, ACTA2, MERTK, DDX31, SELENOM, RBM6, MKRN2, TBC1D14, APTX, DHX32, CSK, BABAM1, KRT1, CAPZA2, WHAMM, PHF11, SPOP, TSPAN3, TSEN34, SMU1, DLL1, FIG4, NDUFS1, GRINA, SLC17A3, LPAR1, SNRNP27, SPHK2, MICB, CSE1L, SLC35E3, NCAPD2, TMCO4, OXSM, DSTN, BEND5, CCT6A, SKAP2, RERE, HSD17B11, CEBPB, KLF6, PRKD2, OSBPL2, GMIP, RBMS2, CTSZ, NOTCH4, PIK3C2A, PSMD13, TEN1, MRPS7, SPART, ITGB3BP, PDS5B, DUSP6, DGKD, BLVRA, KIAA1328, ARHGAP33, TBC1D13, PRMT6, KLC1, PLAAT2, GTPBP4, FOSL2, MRPS18C, SPPL3, TEFM, PGBD1, NFIB, MPI, ABCA2, CUL4A, CRIPT, MYO19, FRY, CENPN, TNFRSF18, CNPY4, P2RX4, COQ2, COMMD7, ARSA, PRSS53, PCBP2, SYK, ATP6V0D1, ZNF800, VAMP8, IFT38, BRWD1, YWHAB, TMEM127, MKNK2, LCK, UBA7, ZNF33A, RARS2, NSUN4, GLT8D1, RBPMS2, BECN1, SLC41A1, COA1, AAMDC, RHNO1, SLC49A4, LILRA3, IQCN, RPN1, LUZP1, RCHY1, EPG5, FIBP, ADRM1, B4GAT1, GBA2, GID8, PPP1R14A, IL12RB2, PRIM1, CARS1, GLYCTK, INPP5E, ARB2A, STX19, UBE3B, TSPAN32, TSEN2, SRR, MGST3, PIGL, IKZF3, ZNF337, ENDOG, LYRM2, UBALD2, GSTP1, MRPL1, METTL13, MTFR1L, LSM14A, HAGHL, FAIM, SRP54, DUSP16, PLCG1, PARP14, SCFD1, PMM1, NCOA7, FGFR1, CRELD1, MOB2, PROK2, TYMP, CEP57, GLS, C11orf21, GPR65, HLA-DOB, TIMM29, PTPRA, RSU1, BAG5, ATG7, CASP8, ST8SIA4, NBL1, FES, PMF1, APOBEC3H, RABAC1, ZC2HC1A, ARID4A, CCS, H2BC3, SOAT1, LLGL1, BICDL2, MTNAP1, NDUFAF1, SAE1, NDN, CENPP, TNFRSF14, FAM120AOS, C2orf42, NFIL3, SLC25A11, APOM, MAP3K5, PPP6R3, GDPD3, ACYP1, BEST1, AS3MT, ATP1B1, ZNF23, ME3, TGFA, TMEM71, CRTC2, IER5L, CCDC142, FAM76B, PLD1, LRRC45, OR4D1, INAFM1, YWHAZ, MANEA, MICAL1, SULT2B1, CNPY2, ZFP90, RAB3GAP1, LYSMD4, ENTR1, EXOSC1, ARL3, CD226, SRP14, ASB3, SLC2A4RG, RPTOR, MAK16, PAM, ZSCAN21, KDM2B, PRORP, ETFA, SDCCAG8, ZNF626, DNAJB5, GCC2, FZD2, SPON2, MAPK14, ZNF3, HLA-DPB1, MIX23, AGA, IMPA2, ZMIZ2, CRAMP1, ITCH, WWP2, NFKBIE, CDH23, CARD9, OAS1, SMARCAD1, MEX3C, VPS16, LACTB2, GFOD2, SUN1, OXR1, RDH5, RPS6KA1, PROCR, MAP3K20, LIME1, AMDHD1, ZNF668, DNAJA4, EHMT2, MARCHF7, GPR19, ZNF384, MSRA, GPR18, PILRA, PRUNE2, AGO2, HACL1, IL15RA, A4GALT, SLC4A7, LONP1, PPP2R3C, TENT5A
Column: 41467_2022_31626_MOESM4_ESM.xlsx-Supplementary_Data_6-Gene
Caption: as covariates in the model, finding 32 PCs maximised cis eQTL discovery (Supplementary Fig. **1)**  Supplementary Data

Paper: PMC9283523 (part 1 of 2)
